Paper: PMC10723647
Gene lists read by software from the paper's tables and supplementary files (Rummagene). Names were converted to human gene symbols, whatever the organism studied; row order is not kept.

Column: jop-165-202-s003.xlsx-Sheet1-MGI_Symbol
Genes (77): ADAR, ADARB2, ADCY8, ADK, ANPEP, ARHGEF3, ARRB1, ASIC3, ATF3, ATP2B2, BDNF, BHLHE40, CACNA2D1, CACNA2D3, CASKIN1, CASP3, CAV2, CCR5, CD74, CDC37, CGNL1, CLEC7A, CNRIP1, CTSE, CTSL, CUL3, CX3CR1, DCN, DCX, DGKH, DNMT1, DOCK2, DPP6, ENPP1, EPS15, F2RL2, FRMPD4, GPR151, GPX3, GSDMD, GSN, HCN2, HRH2, IGFBP6, KCNS1, KIF5A, LGALS3, MMD, MYH10, MYH9, NEFH, NETO2, NNAT, NPY1R, NTS, NTSR1, NTSR2, P2RX3, PDK4, PRKAR2B, RGS17, RNF123, SCN4B, SDC1, SEMA7A, SMAD1, SOX11, SPRR1A, STOM, SYP, TMEM163, TRPA1, TRPM8, TUBA4A, VGF, WDR64, WNT5A
